Paper: PMC11322381
Source: Rummagene, which extracts columns of genes from supplementary tables. Genes are given as human symbols even where the study used another organism, and not in the table's order.

Column: 13402_2024_942_MOESM1_ESM.xlsx-gene_endo_ngs-Supplemental_Table_1_Gene_List
Genes (83): PDGFRA, MTOR, BRCA2, IDH2, APC, TSC2, DDR2, EGFR, PTPRS, CAMTA1, FBXW7, BCOR, ARID1A, JAK2, GPC3, CTCF, FGFR3, CDH4, FHIT, PIK3CA, FAT4, HRAS, TEK, VHL, NOTCH1, PTPRT, NF1, LPP, ALK, FAT1, PPP4R3A, PTEN, PPP2R1A, AFF3, SMAD4, KDM6A, SRC, NRAS, SPEN, SMO, KRAS, EP300, SPOP, ERBB2, AKT1, KMT2C, RB1, TERT, GNA11, CASP8, PIK3R1, FGFR1, RET, ERBB4, MPL, JAK3, ATRX, SMARCB1, ATM, C11orf65, FGFR2, SMARCA4, MLH1, EZH2, KDR, NPM1, CDH1, BRAF, LRP1B, CTNNB1, FLT3, IDH1, ZFHX3, KIT, BRCA1, PTPN11, STK11, MET, FOXP1, CDKN2A, GNAQ, PALB2, CSF1R
